Gene lists read by software from the paper's tables and supplementary files (Rummagene). Names were converted to human gene symbols, whatever the organism studied; row order is not kept.

Genes (1026): A2ML1 A4GALT ABCA5 ABCC3 ABHD12B ABRACL ACAN ACP5 ACSM5 ACSS3 ACTA2 ACTG2 ACTN1 ACY3 ADAM12 ADAM19 ADAM8 ADAMDEC1 ADAMTS1 ADAMTS14 ADAMTS2 ADAMTS3 ADAMTS4 ADCY8 ADGRA2 ADGRE1 ADGRE2 ADGRL2 ADM ADORA1 ADSS1 AEBP1 AEN AFAP1L1 AHCYL1 AKAP14 ALDH1A3 ALDH3A1 ALK ALKAL2 ALOX5AP ANGPT1 ANGPT2 ANGPTL4 ANLN ANPEP ANXA1 ANXA2 APLN APOBEC3C APOBEC3F APOBEC3G APOC2 APOL1 AQP9 ARAP3 AREG ARHGAP36 ARHGEF10L ARL4C ARSD ARSF ARSJ ARX ASPN ASS1 ASXL3 ATAD3C ATF3 ATP13A5 B3GAT2 B3GNT5 B3GNT7 BACE2 BATF BCAN BCAT1 BCL2A1 BCL3 BDKRB2 BGN BHLHE40 BHMT2 BICC1 BIRC3 C16orf89 C1QL4 C1QTNF1 C1R C1RL C1S C1orf54 C2 C3 C3orf80 C5AR1 C6orf141 C7 C7orf57 CA12 CA2 CA3 CA9 CABP4 CALU CAPG CAPN3 CAPS CARD16 CARNS1 CARTPT CASP4 CASP9 CATIP CATSPERZ CAVIN1 CAVIN3 CBLN3 CBR1 CCDC122 CCDC8 CCL18 CCL2 CCL20 CCL5 CCL8 CCN4 CCNA1 CCNB1 CCR5 CD109 CD14 CD151 CD163 CD2 CD247 CD248 CD34 CD3D CD3E CD40 CD44 CD48 CD52 CD55 CD63 CD70 CD74 CD79B CD93 CDC42EP5 CDCA7L CDCP1 CDH19 CDH20 CDH5 CDK18 CDKN1A CEMIP2 CEP55 CERCAM CERKL CES1 CETP CFAP100 CFAP144 CFAP157 CFAP73 CFAP77 CFAP90 CFD CFH CFI CGAS CGNL1 CHAF1B CHI3L1 CHI3L2 CHIT1 CHL1 CHODL CHRDL2 CHRNA1 CHRNA9 CHST6 CHST9 CHSY3 CISH CLCF1 CLDN1 CLDN10 CLDN11 CLEC12A CLEC2B CLEC5A CLIC1 CLMP CMYA5 CNDP1 CNKSR1 CNMD CNN1 CNPY1 CNTN2 CNTN3 COL12A1 COL13A1 COL15A1 COL18A1 COL1A1 COL1A2 COL23A1 COL28A1 COL3A1 COL4A1 COL4A2 COL5A1 COL5A2 COL5A3 COL6A1 COL6A2 COL6A3 COL8A1 COL9A3 COLEC11 COLEC12 COPZ2 COX7A1 COXFA4L2 COXFA4L3 CP CPA4 CPAMD8 CPNE4 CPNE8 CPPED1 CPQ CPVL CPXM2 CPZ CRABP1 CREB3L1 CSMD1 CSRP1 CST7 CSTA CTSB CTSC CTSD CTSK CTSL CTSZ CXCL1 CXCL10 CXCL11 CXCL13 CXCL14 CXCL3 CXCL5 CXCL6 CXCL8 CXCL9 CYB5R2 CYGB CYP1B1 CYP27A1 CYP4F12 CYSLTR2 DAO DBNDD1 DBNDD2 DBX2 DCAF5 DCBLD2 DCN DDIT4L DENND2D DEPDC1 DES DIRAS3 DISP3 DKK1 DLC1 DLL1 DLL3 DLX1 DLX2 DNAH11 DNAH9 DOK2 DPEP1 DPP10 DPP4 DPYD DRC1 DRC12 DSCAM DUSP2 DUSP4 DUSP5 DUSP6 DYNLT3 DYNLT5 DYSF E2F7 ECM1 ECSCR EDA2R EFCAB10 EFEMP2 EFNB2 EGFLAM EGFR EHD4 EID3 ELFN2 EMILIN1 EMILIN2 EMP3 EN1 EN2 ENG ENPEP ENPP2 ENPP6 EPCIP EPHA2 EPHA3 ERMN ESM1 ETV4 ETV5 EVA1B EVA1C EVC EYA4 F13A1 F2RL2 F3 FABP3 FABP5 FABP6 FABP7 FAHD2B FAM110C FAM114A1 FAM124B FAM162B FAM178B FAM181A FAM20A FAM20C FAM43A FAM78B FAS FBLIM1 FBLN1 FBLN5 FBLN7 FBXO17 FCER1G FCGBP FCGR2A FCGR2B FCGR2C FCGR3A FCGR3B FCN1 FERMT1 FEZF1 FGF17 FGFBP2 FHL2 FKBP9 FLNC FMO2 FMOD FN1 FNDC9 FOLH1 FOSB FOSL1 FOXJ1 FOXP2 FOXS1 FPR1 FPR2 FPR3 FREM3 FRZB FSTL1 FSTL5 FTL FXYD1 G0S2 GAL GALNT6 GAP43 GAPT GBP5 GBX2 GCNT1 GCOM1 GDF10 GDF15 GGN GJB1 GJB2 GJC2 GNG11 GNLY GPD1 GPNMB GPR3 GPR62 GPR65 GPR84 GPX8 GRB10 GREM1 GRHL3 GSDMD GSTM1 GZMA GZMB GZMH H1-2 H2AC6 H2AJ H3C10 H4C8 HAMP HAPLN4 HBEGF HBG2 HDHD3 HES5 HEXB HEYL HFE HFM1 HHIP HIC1 HIF3A HK3 HKDC1 HLA-B HLA-DPA1 HLA-DPB1 HLA-DQA1 HLA-DQA2 HLA-DQB1 HLA-DRA HLA-DRB1 HMOX1 HMSD HOATZ HOXA2 HOXA4 HOXB2 HOXB3 HOXC10 HOXD10 HOXD11 HOXD13 HP HPD HPSE2 HRH1 HS3ST3A1 HS3ST3B1 HSD11B1 HSPA6 HSPB1 HSPB7 HSPG2 HTATIP2 HTRA3 HYCC1 IBSP ICAM1 ID4 IER5L IFI30 IFITM2 IFITM3 IGF2 IGF2BP3 IGFBP2 IGFBP3 IGFBP4 IGFBP6 IGFN1 IGLL5 IGSF1 IKBIP IL10 IL11 IL13RA2 IL1B IL1R1 IL1R2 IL1RAP IL1RN IL20RA IL21R IL2RA IL2RG IL32 IL4I1 IL6 IRX2 ISG20 ISLR ITGA1 ITGA3 ITGA4 ITGA5 ITGA8 ITGBL1 JAK3 JAML JCHAIN JHY JUNB KCNA1 KCND2 KCNE4 KCNE5 KCNF1 KCNN3 KCNN4 KCNS1 KDELR3 KHDRBS2 KIF6 KLHL29 KLK6 KLRC2 KLRC3 KLRC4 KLRC4-KLRK1 KRT18 KRT7 KRT8 KYNU LACC1 LAMA2 LAMB1 LAMB3 LAMC1 LAMC3 LAYN LBH LCTL LDHA LGALS1 LGALS3 LGI1 LGR6 LIF LILRA6 LILRB2 LILRB3 LMO2 LOX LOXL1 LOXL2 LPIN3 LRP2 LRRC2 LRRC32 LRRC43 LTB LTBP2 LTF LUM LUZP2 LXN LY96 LYZ LZTS1 MAB21L1 MAG MAL MALL MAN1C1 MAOB MAP1LC3A MAP3K20 MAP3K7CL MAPK13 MARCO MARVELD3 MBOAT1 MBP MCAM MCHR1 MCUB MDK MEDAG MEOX2 METRNL METTL1 MFAP2 MFAP4 MGAT4C MGP MICAL2 MKX MLPH MMP1 MMP11 MMP14 MMP19 MMP7 MMP9 MOG MORN3 MOXD1 MPZL2 MRC2 MS4A6A MSMP MSN MSR1 MSTN MT1H MUC12 MVP MXRA5 MYADM MYBL2 MYBPH MYBPHL MYCL MYL12A MYL9 MYLK MYO1B MYO1D MYO1G MYO5B MYO7B MYOF MYRF MYZAP NAMPT NCOR2 NEIL3 NFKBIZ NGFR NIBAN1 NINJ2 NIPAL4 NKAIN4 NKG7 NKX2-5 NKX6-1 NKX6-2 NNAT NNMT NODAL NOS2 NOX4 NPC2 NPIPB6 NPNT NPPC NPR1 NPTX2 NQO1 NR2E1 NR4A3 NRP1 NT5DC3 NTRK2 NUAK2 NUDT11 NXPH1 NXPH4 OAF OAS1 OAS3 OCIAD2 OGN OLFML1 OLFML2A OLIG2 OPALIN OPHN1 OR4N2 OSM OSMR OTOS OTX1 OVGP1 P2RY1 P3H2 P4HA2 PALM2AKAP2 PAMR1 PARVB PAX3 PCDH11X PCDH15 PCDHA11 PCDHGA1 PCDHGA11 PCLAF PCOLCE PCOLCE2 PCP4 PCSK1 PDE1C PDGFA PDGFRL PDLIM1 PDLIM4 PDPN PDZK1IP1 PENK PERP PGA3 PGA4 PGAM2 PHETA2 PHLDA2 PHLDA3 PI16 PI3 PINLYP PIRT PITX1 PKIB PLA2G2A PLA2G5 PLA2R1 PLAAT3 PLAAT5 PLAT PLAU PLAUR PLBD1 PLEK2 PLEKHA4 PLEKHF1 PLIN2 PLP2 PLPP2 PLS3 PLVAP PLXND1 PMP22 PNOC PNPLA4 PODN PODNL1 POPDC3 POSTN PPBP PPIC PPP1R14A PPP1R14C PPP1R15A PRF1 PROCR PRPS2 PRR29 PRSS23 PRSS35 PTGER4 PTGES PTGS2 PTPN3 PTPRH PTX3 PVALB PYGM QNG1 RAB27A RAB32 RAB34 RAB36 RAB42 RAC2 RARRES1 RARRES2 RBM24 RBP1 RBP7 RBPMS RCAN1 RCAN2 RDH10 REM1 RETN RGN RGS16 RGS22 RGS3 RGS4 RGS9 RHOD RHOJ RIIAD1 RIN1 RIPOR3 RIT2 RLBP1 RNASE1 RNASE2 RNF128 RNF135 ROPN1L RPH3A RPL39L RPRM RRAD RRM2 RUBCNL RUNX1 RYR1 S100A11 S100A13 S100A4 S100A8 S100A9 S100B S1PR5 SAA1 SAA2 SAMD11 SARDH SAT1 SCG2 SCGN SDC1 SDS SEC14L5 SEC24D SEC61G SECTM1 SEL1L3 SELENOM SEMA3A SEMA3D SEMA3F SEMA5B SERPINA1 SERPINA3 SERPINA5 SERPINB1 SERPINE1 SERPINF1 SERPING1 SERPINH1 SFRP2 SFRP4 SGMS2 SH2D4A SHC1 SHOX2 SHROOM3 SKA1 SLAMF8 SLC14A1 SLC15A2 SLC16A10 SLC16A3 SLC22A3 SLC24A2 SLC25A20 SLC25A24 SLC26A2 SLC27A3 SLC2A3 SLC31A2 SLC39A12 SLC39A4 SLC39A8 SLC43A3 SLC45A3 SLC47A2 SLC5A11 SLPI SMAGP SMOC1 SMYD2 SNAI1 SNAI2 SNX10 SNX31 SOCS1 SOCS3 SOD2 SOD3 SOX18 SOX3 SPAG4 SPHK1 SPINK8 SPMIP6 SPOCD1 SPON1 SPON2 SPP1 SPRED3 SPRY1 SPRY4 SRGN SRPX2 SSTR1 ST18 ST6GALNAC5 STAC STAT4 STC1 STEAP1 STEAP1B STEAP3 STOX1 STPG1 STRA6 SULT1A1 SUSD2 SWAP70 SYCE3 SYNC SYNJ2 SYNJ2BP-COX16 SYNPO SYT6 SYTL4 TAC1 TAGLN TAGLN2 TBC1D3C TCEA3 TCF19 TDO2 TEAD3 TENT5B TES TESPA1 TEX26 TFAP2E TFPI2 TGFB2 TGFBI TGFBR3L TGM2 THBD THBS1 THNSL2 TIFA TIMP1 TK1 TM4SF1 TMBIM1 TMEM100 TMEM125 TMEM144 TMEM151A TMEM158 TMEM176A TMEM176B TMEM221 TMEM235 TMEM278 TMEM71 TMSB10 TMT1B TNC TNFAIP2 TNFAIP6 TNFAIP8 TNFRSF10C TNFRSF10D TNFRSF11B TNFRSF12A TNFRSF1A TNFRSF4 TNFRSF6B TNFSF10 TNFSF14 TNNI2 TNNT2 TOM1L1 TPBG TPD52L1 TPPP3 TREM1 TRH TRIM59 TRIP4 TRPM8 TSHR TSTD1 TTC12 TUBA1C TUBB6 TWIST1 TXLNB TYMP TYMS UBD UBXN10 ULBP2 UNC5C UPP1 VASN VAV3 VEGFA VGF VIPR2 VNN2 VPS13D VWA1 WIPF3 WWTR1 XKR8 ZBTB16 ZDHHC23 ZNF560 ZNF804A
Column: 12967_2022_3713_MOESM13_ESM.xlsx-CGGA325_DESeq2-id
Caption: < 0.05 and |log2(fold change)|> 1 (Additional file 12: Table S1 and Additional file **13**)  Additional file 13: Table S2. DEGs identified for m6A-related NAS model construction

Genes (366): A2ML1 ABCC3 ABI3BP ACAN ACTA2 ACTN1 ACY3 ADAMTS14 ADCY2 ADCY8 ADCYAP1R1 ADGRB1 ADM ADORA1 AEBP1 AEN AHCYL1 AHNAK2 AKAP19 ANGPT2 ANK3 ANXA1 AQP5 ARHGEF10L ARL4C ASCL1 ASPHD1 ASS1 ATP13A4 B3GAT2 BBOX1 BCAN BCAT1 BEST3 BGN C1QL1 C1QL4 CA2 CA9 CALCRL CAPG CAVIN1 CAVIN3 CBR1 CCDC3 CD163 CD248 CD38 CD52 CDC42EP5 CDKN1A CENPV CHI3L1 CHI3L2 CHL1 CHST9 CLIC1 CNDP1 CNTN1 CNTN3 COL1A1 COL1A2 COL20A1 COL28A1 COL3A1 COL4A1 COL4A2 COL5A1 COL5A2 COL6A2 COL9A3 COXFA4L2 CREB3L1 CRYAB CTHRC1 CTSH CTSZ CXCL14 CXCL8 CYB5R2 CYGB CYP4F12 DAAM2 DAPK1 DBNDD1 DISP3 DLL1 DLL3 DMKN DPEP1 DUSP4 DUSP5 DUSP6 DYNLT3 DYSF EDNRB EEPD1 EFEMP2 EMILIN1 EMILIN2 EMP3 ENTREP1 ESM1 ETNPPL ETV4 ETV5 FABP3 FABP5 FABP7 FBLN7 FBXO17 FCGR2B FERMT1 FGF17 G0S2 GADD45G GALNT13 GAP43 GBX2 GDF10 GDF15 GGTA1 GINS3 GLUD1 GOLGA8A GPNMB GPX3 GPX8 GRAMD2B GRB10 GRHL3 GSTM2 H1-2 H2AC19 H2AC20 H2AC6 H2AC8 H2BC11 H2BC5 H2BC9 H4C11 H4C8 HAP1 HEPN1 HES5 HES6 HIF3A HLA-DQB1 HPR HPSE2 HSPA6 HSPG2 ID3 ID4 IER5L IFI30 IGFBP2 IGFBP3 IGFBP6 IGFN1 IL13RA2 IL17D IL32 IRX1 IRX2 ISG20 ISLR ITGA5 JUNB KCND2 KCNF1 KCNN3 KDM5D KLRC2 KLRC3 KLRC4 L1CAM LBH LCNL1 LGALS1 LGALS3 LHX2 LIX1 LOXL1 LPL LRATD2 LRRC32 LTF LUZP2 LYZ LZTS1 MAOB MAP1LC3A MARVELD3 MASP1 MAT2A MCAM MCHR1 MCUB MDK METRNL MGP MKX MMP11 MMP9 MOXD1 MSMP MSTN MT1X MTHFD2 MUC12 MYCL MYO1B NDRG2 NEU4 NGFR NKAIN4 NMB NNMT NOX4 NPIPB6 NPIPB9 NPTX2 NQO1 NRN1 NTRK2 NTSR2 NXPH4 OAF OCIAD2 OGFRL1 OLIG1 OPHN1 OR4N2 OSBPL11 OSGIN2 OVGP1 P2RY12 PAMR1 PCDH15 PCOLCE2 PCSK1 PDGFA PDLIM1 PDLIM4 PHLDA2 PHLDA3 PHYHIPL PI16 PINLYP PKIB PLA2G2A PLA2G5 PLAT PLP2 PLXNB1 PNISR PNPLA4 POSTN PPP1R14C PPP2R5A PRLHR PRSS35 PTPRN PTX3 RAB34 RARRES2 RASL10A RASSF4 RBP1 REM1 RFTN2 RGS14 RGS9 RHPN1 RIDA RIN1 RIT2 RPE65 RPH3A RPRM RPS4Y1 S100A4 S100A8 S100A9 S1PR1 SAA1 SAMD11 SAP25 SCG2 SCG3 SEC31B SELENOM SELL SEMA5B SEMA7A SERPINA3 SERPINE1 SERPINF1 SERPING1 SERPINH1 SERPINI2 SFRP2 SHC3 SHD SLC14A1 SLC15A2 SLC25A48 SLC43A3 SLX1B SMOC1 SNX10 SOCS3 SOD3 SOX3 SOX4 SOX8 SPOCD1 SPON1 SPON2 SPRED3 SPRY1 SPRY4 SRCIN1 SRPX2 SRSF11 STAC2 STEAP3 STOX1 SYNPO SYT6 SYTL4 TAGLN2 TFAP2E THBS1 TIMP1 TIMP3 TJP2 TM4SF1 TMEM100 TMEM158 TMEM278 TMT1B TNFAIP6 TNFRSF12A TPPP3 TREM1 TRH TRIL TRIP4 TSHR TSTD1 TTYH1 TUBA1C TYMS USH1C VASN VCAM1 VCAN VEGFA VGF VIPR2 VPS13D VWA1 WNK2 ZMAT1
Column: 12967_2022_3713_MOESM13_ESM.xlsx-CGGA693_limma-id
Caption: < 0.05 and |log2(fold change)|> 1 (Additional file 12: Table S1 and Additional file **13**)  Additional file 13: Table S2. DEGs identified for m6A-related NAS model construction

Genes (1069): A2ML1 ABHD12B ABHD2 ABI3BP ABRACL ACAN ACP5 ACSM5 ACTA2 ACTG2 ACTN1 ADAM12 ADAMDEC1 ADAMTS1 ADAMTS14 ADAP1 ADCY8 ADCYAP1 ADGRB1 ADM ADORA1 ADRA1A AEN AFAP1L1 AHCYL1 AHNAK2 AK5 AKAP12 AKAP14 AKAP19 AKT3 ALDH1A3 ALKAL2 ALOX5AP ANGPT2 ANGPTL4 ANK3 ANKRD65 ANO4 ANPEP ANXA2 APLN APLNR APOBEC3F APOL1 AQP5 AR ARC ARHGAP11A ARHGDIG ARL4C ARL4D ARSF ARX ASPDH ASPHD1 ASS1 ATF3 ATF7IP2 ATP10A ATP2B3 ATP8A2 ATRNL1 AURKA B3GAT2 B3GNT7 BACE2 BARX1 BATF BCAS1 BCAT1 BCL2A1 BEGAIN BEX5 BGN BHLHA9 BIRC3 BIRC5 BLM BOK BPIFB4 C16orf89 C1QL2 C1QL4 C1QTNF1 C1QTNF4 C1R C1RL C2 C6orf141 C7 CA12 CA2 CA3 CA9 CABP1 CABP7 CACNG3 CACNG8 CALCRL CALY CAMK1G CAMK2A CAMK2B CAMK4 CAMKV CAPG CAPN5 CAPSL CARMIL2 CARTPT CASP4 CAVIN1 CAVIN3 CBLN3 CBR1 CCDC160 CCDC163 CCDC171 CCDC178 CCDC3 CCDC7 CCK CCL18 CCL2 CCL20 CCL5 CCL8 CCN4 CCNA1 CCNB1 CD14 CD163 CD163L1 CD2 CD248 CD38 CD3D CD3E CD48 CD52 CD55 CD70 CD93 CDC14A CDC20 CDC42EP5 CDH19 CDH4 CDK1 CDK5R2 CDKN1A CDKN1C CDKN3 CDYL CDYL2 CEND1 CENPN CENPV CEP55 CEP83 CEP85L CERCAM CES1 CFAP100 CFAP144 CFAP45 CFAP90 CFD CFH CFI CHAD CHCHD10 CHD5 CHGA CHGB CHI3L1 CHI3L2 CHIT1 CHL1 CHN1 CHRDL2 CHRNA1 CHRNA9 CHST9 CLCF1 CLDN10 CLDN11 CLEC18C CLEC2L CLEC5A CLIC1 CLVS1 CMYA5 CNDP1 CNTN2 CNTN3 COL12A1 COL13A1 COL15A1 COL18A1 COL1A1 COL1A2 COL28A1 COL3A1 COL4A1 COL4A2 COL5A1 COL5A2 COL6A2 COL6A3 COL8A1 COL9A1 COL9A3 COMP COX7A1 COXFA4L2 COXFA4L3 CPLX1 CPLX2 CPLX3 CPNE4 CPNE6 CPNE7 CPNE9 CPPED1 CPQ CPVL CPXM2 CPZ CREB3L1 CRYM CSMD2 CSRP1 CST7 CTAG1A CTAG1B CTHRC1 CTSB CTSC CTSD CTSH CTSZ CXCL1 CXCL10 CXCL14 CXCL8 CYB5R2 CYGB CYP1B1 CYP27A1 CYP4F12 DAAM2 DBNDD1 DCN DDN DENND2D DES DKK1 DKK3 DLEC1 DLGAP5 DLK1 DLL1 DLL3 DMKN DMRTA2 DMTN DNAH14 DPEP1 DPP4 DPYD DRC1 DUSP1 DUSP2 DUSP4 DUSP5 DUSP6 DYDC2 DYNC1I1 DYNLT3 DYNLT5 DYSF ECHDC3 ECSCR EDA2R EDNRB EEF1A2 EEF1AKMT3 EFEMP2 EGR4 ELANE ELL3 EMILIN1 EMILIN2 EMILIN3 EMP1 EMP3 EN1 ENC1 ENPEP ENPP2 ENTREP1 EPHB6 EPHX4 ERICH3 ERMN ESM1 ETNPPL ETS1 ETV4 ETV5 EXO1 EXOC3L1 EXOC3L2 F12 F13A1 FABP3 FABP5 FABP6 FABP7 FAM110C FAM114A2 FAM20A FAM20C FAM227A FAM50B FAM81B FAS FBLIM1 FBLN1 FBLN2 FBN3 FBXO17 FBXO2 FBXW7 FCGBP FCGR2B FCGR2C FCGR3A FCN1 FCRLA FERMT1 FGF17 FGFR4 FGFRL1 FGGY FHL2 FKBP9 FLNC FMOD FN1 FNDC9 FOLH1 FOSL1 FOSL2 FOXJ1 FOXO3B FPR3 FSTL5 FXYD1 FXYD7 G0S2 GABRA1 GABRB2 GABRG2 GALNT17 GALR3 GAP43 GARIN5A GAS2 GAS2L3 GBP5 GCGR GCNT1 GDA GDF10 GDF15 GGTA1 GINS3 GJB1 GJB2 GJC2 GLI1 GLT1D1 GNG3 GOLGA6L4 GOLT1A GPC3 GPD1 GPNMB GPR22 GPR3 GPR75 GPX3 GPX8 GRAMD2B GRB10 GRHL3 GRIK1 GRIN1 GRM3 GRP GSTM2 GSTM5 GZMA GZMB H1-2 H1-4 H2AB2 H2AB3 H2AC13 H2AC16 H2AC17 H2AC18 H2AC19 H2AC20 H2AC6 H2AC7 H2AC8 H2BC11 H2BC12 H2BC15 H2BC17 H2BC18 H2BC21 H2BC26 H2BC5 H2BC9 H3C10 H3C13 H3C14 H3C15 H3C4 H3C6 H4C1 H4C11 H4C14 H4C15 H4C16 H4C2 H4C3 H4C5 H4C8 H4C9 HAMP HAP1 HAPLN4 HBB HBG2 HIF3A HIPK3 HK3 HLA-DPA1 HLA-DPB1 HLA-DQA1 HLA-DQB1 HLA-DRA HLA-DRB1 HLA-DRB5 HMOX1 HMSD HOATZ HOMER1 HOPX HOXB2 HOXB7 HOXC10 HOXC9 HOXD11 HPCA HPR HPRT1 HPSE2 HRH3 HSD11B1 HSPA6 HSPB1 HSPB3 HSPG2 HTATIP2 HTRA3 HYCC1 IBSP ICAM1 ICAM5 ICOSLG IER5L IFI30 IFITM3 IGF2 IGF2BP2 IGFBP2 IGFBP3 IGFBP4 IGFBP5 IGFBP6 IGFN1 IGLL5 IGSF1 IHO1 IL12A IL13RA2 IL17B IL17RD IL1RAP IL32 IL34 IL4I1 IL6 IQSEC3 IRX2 ISG20 ISLR ITGA3 ITGA5 ITGBL1 ITPKA JCHAIN JUNB KCNA1 KCNC2 KCND2 KCNE4 KCNF1 KCNJ4 KCNJ9 KCNK1 KCNN3 KCNT1 KDELR3 KIF4A KISS1 KISS1R KLHL24 KLHL26 KLK6 KLK7 KLRC4 KRT17 KRT7 KYNU L1CAM LAMA2 LAMB1 LAMC1 LAMC3 LARP6 LAYN LBH LDHA LGALS1 LGALS2 LGALS3 LGI1 LGI3 LHX2 LIF LILRB3 LIX1 LMO1 LNX1 LOX LOXL2 LPAR1 LPL LRATD1 LRP1B LRP2 LRRC26 LRRC32 LTF LUM LUZP2 LXN LY96 LYZ LZTS1 MAFF MAG MAGI3 MAL2 MAP1LC3A MAP7D2 MAPK15 MARCO MARVELD3 MASP1 MASP2 MATK MBP MCAM MCHR1 MCUB MDK MELK MEOX2 METRNL METTL1 MFAP2 MGA MGAT4C MGP MICAL2 MICOS10-NBL1 MKX MMP11 MMP14 MMP17 MMP19 MMP2 MMP7 MMP9 MND1 MOG MOV10L1 MPPED1 MRAP2 MRC2 MS4A6A MSMP MSN MSR1 MSTN MT1A MTHFD2 MUC12 MXRA5 MYADM MYBL2 MYBPH MYBPHL MYCL MYL12A MYL9 MYO1B MYO1E MYO1G MYO5B MYT1L NAMPT NCDN NCOA2 NCOR2 NEDD4 NEFH NEFL NEFM NEK2 NELL1 NEURL1 NEUROD2 NEUROD6 NGB NGEF NGFR NIBAN1 NINJ2 NKX6-2 NMB NNMT NODAL NOS2 NOS3 NOTUM NOX4 NPAS1 NPAS4 NPIPB6 NPIPB9 NPNT NPTX1 NPTX2 NQO1 NRGN NRN1 NRP1 NSG1 NT5DC3 NTRK2 NUP107 NXPH4 OAF OCIAD2 OGDHL OGFRL1 OLFM1 OLFM3 OLFML2A OPALIN OR4N2 OSBPL11 OSGIN2 OSM OTOS OVGP1 P2RY12 PACSIN1 PAK1 PAMR1 PARVB PCDH15 PCDHGA11 PCLAF PCNX2 PCOLCE PCOLCE2 PCP2 PCP4 PCP4L1 PCSK1 PDGFA PDLIM1 PDLIM4 PDPN PDZK1IP1 PER3 PGK1 PHLDA2 PHLDA3 PHYHIP PI16 PI3 PIM3 PIMREG PINLYP PKD2L1 PKIB PLA2G2A PLA2G5 PLAT PLAU PLAUR PLEK2 PLEKHA4 PLIN2 PLK2 PLLP PLP2 PLPP2 PNOC PNPLA4 PODNL1 POPDC3 POSTN PPP1R14A PPP1R14C PRAME PRELID2 PRF1 PRKAR1B PRKCB PRKCG PRLHR PRMT8 PROB1 PRPS2 PRR7 PRRX2 PRSS23 PRSS3 PRSS35 PSD3 PSRC1 PTER PTGES PTGS2 PTPN5 PTPRH PTPRN PTPRR PTTG1 PTX3 PVALB PYDC1 PYGL QNG1 QPCT QRICH1 RAB34 RAB36 RAB3A RAB42 RAMP3 RANBP17 RAPGEF5 RARRES1 RARRES2 RASD2 RBFOX1 RBFOX3 RBP1 RBP4 RCAN1 RCAN2 RDH10 RELL1 REM1 RERE RET RETN RGN RGS14 RGS16 RGS4 RGS9 RHBDD1 RHEBL1 RIIAD1 RIMS1 RIMS2 RIN1 RIPK2 RIT2 RLBP1 RNASE1 RNASE2 RNF128 RPE65 RPH3A RPL39L RPRM RPRML RRM2 RTBDN RYR1 S100A11 S100A12 S100A13 S100A4 S100A8 S100A9 SAA1 SAA2 SARDH SATB2 SCG2 SCG5 SCGN SCN1B SCN2B SDC1 SDS SEC61G SECTM1 SELENOM SELL SEMA3A SEMA3D SEMA3F SEMA7A SERPINA1 SERPINA3 SERPINA5 SERPINB8 SERPINE1 SERPINF1 SERPING1 SERPINH1 SERPINI1 SERPINI2 SEZ6L2 SFRP2 SFRP5 SH2D5 SH3BP5 SHC3 SHISA8 SKA3 SLAMF8 SLC12A7 SLC14A1 SLC15A2 SLC16A10 SLC16A3 SLC17A7 SLC17A8 SLC1A7 SLC24A2 SLC25A16 SLC2A3 SLC30A10 SLC30A3 SLC31A2 SLC32A1 SLC35F1 SLC39A12 SLC39A8 SLC41A2 SLC43A3 SLC45A4 SLC4A10 SLC67A1 SLC6A17 SLC6A7 SLC7A10 SLC8A1 SLFN13 SLN SLPI SLX1B SMIM43 SMYD2 SNAI1 SNAI2 SNAP25 SNCA SNCB SNX10 SNX31 SOCS3 SOD2 SOD3 SOHLH1 SOX10 SOX18 SOX3 SPAAR SPAG17 SPC24 SPC25 SPINK8 SPMIP6 SPOCD1 SPON1 SPON2 SPP1 SPRED3 SPRY1 SPRY4 SPTBN5 SRCIN1 SRD5A3 SRPX2 SRRM3 SSTR5 ST6GALNAC5 ST8SIA5 STAC STAC2 STAT4 STC1 STEAP1 STEAP1B STEAP3 STMN2 STOX1 STPG1 STRA6 SULT1C4 SULT4A1 SUSD2 SV2B SVOP SYN1 SYN2 SYNGR3 SYNJ2 SYNPO SYP SYT1 SYT12 SYT13 SYT4 SYT5 SYT6 SYT7 SYTL4 TAC3 TAGLN TAGLN2 TBC1D3C TBC1D3G TBC1D3H TBX1 TCEAL6 TDO2 TENM3 TES TESC TESPA1 TEX26 TFAP2E TFF3 TFPI2 TFR2 TGFB2 TGFBI TGFBR3L TGM1 THBD THBS1 THY1 TIMP1 TJP2 TK1 TLCD4 TM4SF1 TMBIM1 TMEM100 TMEM130 TMEM144 TMEM151A TMEM158 TMEM176A TMEM176B TMEM235 TMEM278 TMEM71 TMT1B TNFAIP2 TNFAIP6 TNFRSF11B TNFRSF12A TNFRSF18 TNFRSF4 TNK1 TNNT1 TNNT2 TPPP3 TPSAB1 TPSB2 TREM1 TRH TRIM67 TRIP4 TRPM8 TSHR TSTD1 TTC12 TTC9B TTYH3 TUBA1C TUBA4A TUBB2A TUBB6 TUNAR TYMP TYMS UBE2C UBE2T UCP3 UNC5CL VASN VAV3 VEGFA VGF VILL VIP VMP1 VPS13D VSNL1 VWA1 WDR38 WFDC2 WIF1 WIPF3 WSCD1 WSCD2 YWHAH ZC3H12D ZCCHC12 ZFR2 ZMAT4 ZNF124 ZNF208 ZNF385D ZNF804A ZP3
Column: 12967_2022_3713_MOESM13_ESM.xlsx-CGGA693_edgeR-id
Caption: < 0.05 and |log2(fold change)|> 1 (Additional file 12: Table S1 and Additional file **13**)  Additional file 13: Table S2. DEGs identified for m6A-related NAS model construction

Genes (1110): A2ML1 ABCC3 ABHD12B ABHD2 ABI3BP ABRACL ACAN ACP5 ACSM5 ACTA2 ACTG2 ACTN1 ADAM12 ADAMDEC1 ADAMTS1 ADAMTS14 ADAMTS2 ADAMTS4 ADAP1 ADCY2 ADCY8 ADCYAP1 ADGRB1 ADGRL3 ADM ADORA1 AEBP1 AEN AFAP1L1 AHCYL1 AHNAK2 AK5 AKAP12 AKAP14 AKAP19 AKT3 ALDH1A3 ALK ALKAL2 ANGPT2 ANGPTL4 ANK3 ANKRD65 ANO4 ANPEP ANXA2 APLN APLNR APOBEC3F APOL1 AQP5 AR ARC ARHGAP11A ARHGAP6 ARHGDIG ARL4C ARL4D ARSF ARSJ ARX ASPDH ASPHD1 ASPM ASS1 ASXL3 ATF7IP2 ATP2B3 ATP8A2 ATRNL1 AURKA B3GAT2 B3GNT7 BACE2 BATF BCAT1 BCL2A1 BEGAIN BEX5 BGN BIRC3 BIRC5 BLM BMAL2 C16orf89 C1QL2 C1QL4 C1QTNF1 C1R C1RL C2 C3orf80 C6orf141 C7 CA12 CA2 CA3 CA7 CA9 CABP1 CABP7 CALCRL CALY CAMK1G CAMK2A CAMK2B CAMK4 CAMKV CAPG CAPN5 CAPSL CARMIL2 CARTPT CASP4 CASP9 CAVIN1 CAVIN3 CBLN4 CBR1 CCDC160 CCDC163 CCDC178 CCDC3 CCDC7 CCDC8 CCK CCKBR CCL18 CCL2 CCL20 CCL5 CCL8 CCN4 CCNA1 CCNB1 CD14 CD163 CD163L1 CD2 CD248 CD38 CD3D CD3E CD48 CD52 CD55 CD6 CD70 CD79B CD8A CD93 CDC14A CDC20 CDC42EP5 CDH1 CDH19 CDK4 CDK5R2 CDKN1A CDKN1C CDKN3 CDYL CDYL2 CECR2 CEND1 CENPV CEP55 CEP83 CEP85L CES1 CFAP100 CFAP107 CFAP144 CFAP157 CFAP45 CFAP73 CFAP77 CFAP90 CFD CFH CFI CHAD CHCHD10 CHD5 CHGA CHGB CHI3L1 CHI3L2 CHL1 CHN1 CHRDL2 CHRNA1 CHRNA9 CHST9 CLCF1 CLDN10 CLDN11 CLEC5A CLIC1 CLVS1 CMYA5 CNDP1 CNN1 CNTN3 CNTNAP3B COCH COL12A1 COL13A1 COL15A1 COL18A1 COL1A1 COL1A2 COL28A1 COL3A1 COL4A1 COL4A2 COL5A1 COL5A2 COL6A2 COL6A3 COL8A1 COL9A3 COX7A1 COXFA4L2 COXFA4L3 CPLX1 CPLX2 CPLX3 CPNE4 CPNE6 CPNE7 CPNE9 CPPED1 CPQ CPVL CPXM2 CRABP1 CRACDL CREB3L1 CRYM CSAG1 CSMD2 CSRP1 CST7 CSTA CTHRC1 CTSB CTSC CTSD CTSH CTSZ CXCL1 CXCL10 CXCL14 CXCL8 CYB5R2 CYGB CYP1B1 CYP27B1 CYP2E1 CYP4F12 DAAM2 DAPK1 DBNDD1 DBX2 DCN DDN DENND2D DES DKK1 DKK3 DLEC1 DLGAP5 DLK1 DLL1 DLL3 DMC1 DMKN DMRT2 DMRTA2 DMTN DNAH14 DNAI4 DOK2 DPEP1 DPP4 DPYD DRC1 DUSP1 DUSP2 DUSP4 DUSP5 DUSP6 DYDC2 DYNC1I1 DYNLT3 DYNLT5 DYSF ECSCR EDA2R EDNRB EEF1A2 EFEMP2 EGR4 ELANE EMILIN1 EMILIN2 EMILIN3 EMP1 EMP3 EMX1 EN1 ENC1 ENPEP ENPP2 ENTREP1 EPHB6 EPHX4 ERAS ERICH3 ERMN ESM1 ESPN ETNPPL ETV4 ETV5 EVC EXO1 EXOC3L1 EXOC3L2 F12 F13A1 FABP3 FABP5 FABP6 FABP7 FAM110C FAM114A2 FAM20A FAM20C FAM227A FAM81B FAS FBLIM1 FBLN1 FBLN2 FBN3 FBXO17 FBXW7 FCGBP FCGR2B FCGR2C FCGR3A FCN1 FCRLA FERMT1 FGF17 FGFRL1 FGGY FHL2 FITM1 FKBP1B FKBP9 FLNC FMOD FN1 FNDC9 FOSB FOSL1 FOSL2 FPR3 FSTL5 FUT9 FXYD4 FXYD7 G0S2 GABRA1 GABRB2 GABRG2 GAD2 GALR3 GAP43 GAS2 GAS2L3 GBP5 GBX2 GCNT1 GDA GDF10 GDF15 GGTA1 GINS3 GJB1 GJB2 GLI2 GLIPR1 GLT1D1 GNG3 GOLGA6L4 GOLT1A GPC3 GPD1 GPNMB GPR22 GPR3 GPR75 GPX3 GPX8 GRAMD2B GRB10 GREM1 GRHL3 GRIK1 GRIN1 GRM3 GRP GSTM1 GSTM2 GSTM5 GZMA GZMB GZMH H1-2 H1-4 H2AC13 H2AC16 H2AC17 H2AC18 H2AC19 H2AC20 H2AC6 H2AC7 H2AC8 H2BC11 H2BC12 H2BC15 H2BC17 H2BC18 H2BC21 H2BC26 H2BC5 H2BC9 H3C10 H3C13 H3C14 H3C15 H3C4 H3C6 H4C1 H4C11 H4C14 H4C15 H4C16 H4C2 H4C3 H4C5 H4C8 H4C9 HAMP HAP1 HAPLN4 HES5 HFM1 HHIP HIF3A HIPK3 HK3 HLA-DPA1 HLA-DPB1 HLA-DQA1 HLA-DQB1 HLA-DRA HLA-DRB1 HLA-DRB5 HMCN2 HMMR HMOX1 HMSD HOATZ HOMER1 HOPX HOXB2 HOXB7 HOXC10 HOXD10 HOXD11 HPCA HPR HPRT1 HPSE2 HRH3 HS3ST3B1 HSD11B1 HSPA6 HSPB1 HSPB3 HSPB7 HSPG2 HTATIP2 HTRA3 HYCC1 IBSP ICAM1 ICAM5 ICOSLG IER5L IFI30 IFITM3 IGF2 IGF2BP2 IGFALS IGFBP2 IGFBP3 IGFBP4 IGFBP5 IGFBP6 IGFN1 IGLL5 IGSF1 IL12A IL13RA2 IL17RD IL1RAP IL2RG IL32 IL34 IL4I1 IL6 IQSEC3 IRX2 ISG20 ISLR ITGA3 ITGA5 ITGBL1 ITPKA JAML JCHAIN JUNB KCNA1 KCNC2 KCND2 KCNE4 KCNE5 KCNF1 KCNJ4 KCNJ9 KCNK1 KCNK9 KCNN3 KCNT1 KDELR3 KHDC1L KIF26B KIF4A KISS1R KLHL24 KLK6 KLK7 KLRC4 KREMEN2 KRT17 KRT18 KRT7 KYNU L1CAM LACC1 LAMA2 LAMB1 LAMC1 LAMC3 LAYN LBH LCNL1 LDHA LGALS1 LGALS2 LGALS3 LGI1 LGI3 LHX2 LIF LILRB3 LIX1 LMO1 LNX1 LOX LOXL1 LOXL2 LPAR1 LPL LRATD1 LRP1B LRP2 LRRC26 LRRC32 LTF LUM LUZP2 LXN LY6H LY96 LYZ LZTS1 MAFF MAG MAGI3 MAL MAL2 MAP1LC3A MAP7D2 MAPK15 MARCO MARVELD3 MASP1 MASP2 MBP MCAM MCHR1 MCTP1 MCUB MDK MDM2 MELK MEOX2 MET METRNL MFAP2 MGA MGAT4C MGP MICAL2 MICOS10-NBL1 MKX MMP11 MMP14 MMP17 MMP19 MMP2 MMP7 MMP9 MND1 MOG MORN3 MOXD1 MPPED1 MRAP2 MRC2 MS4A6A MSC MSMP MSN MSR1 MSTN MT1A MT1G MT1H MTHFD2 MUC12 MXRA5 MYADM MYBPH MYBPHL MYCL MYL12A MYL9 MYO1B MYO1E MYO1G MYO5B MYT1L NAMPT NCDN NCOR2 NEDD4 NEFH NEFL NEFM NEK2 NELL1 NEURL1 NEUROD2 NEUROD6 NGB NGEF NGFR NIBAN1 NKX6-2 NMB NNAT NNMT NODAL NOS2 NOS3 NOX4 NPAS1 NPAS4 NPIPB6 NPIPB9 NPNT NPPC NPR1 NPTX1 NPTX2 NQO1 NRG3 NRGN NRN1 NRP1 NSG1 NSUN6 NT5DC3 NTN5 NTRK2 NUPR2 NXPH4 OAF OCIAD2 OGDHL OGFRL1 OLFM1 OLFM3 OLFML2A OPALIN OR4N2 OSBPL11 OSGIN2 OSM OTOS OVGP1 P2RY12 PACSIN1 PAK1 PALM2AKAP2 PAMR1 PARVB PCDH15 PCNX2 PCOLCE PCOLCE2 PCP4 PCP4L1 PCSK1 PDE1C PDGFA PDGFD PDLIM1 PDLIM4 PDP2 PDPN PDYN PDZK1IP1 PER3 PHKG1 PHLDA2 PHLDA3 PHYHIP PI16 PI3 PIMREG PINLYP PKD2L1 PKIB PLA2G2A PLA2G5 PLAC9 PLAT PLAU PLAUR PLEK2 PLEKHA4 PLIN2 PLK2 PLP2 PLPP2 PLVAP PNPLA4 PODNL1 POPDC3 POSTN POU3F4 PPP1R14A PPP1R14C PPP2R5A PRELID2 PRF1 PRKAR1B PRKCB PRKCG PRKX PRLHR PRMT8 PROM2 PRPS2 PRR7 PRRX2 PRSS23 PRSS3 PRSS35 PRSS50 PSD3 PSRC1 PTCRA PTER PTGDS PTGER4 PTGES PTGS2 PTPN5 PTPRH PTPRN PTPRR PTTG1 PTX3 PVALB PYDC1 PYGL QNG1 QPCT QRICH1 RAB34 RAB36 RAB3A RAB42 RAMP3 RANBP17 RAPGEF5 RARRES1 RARRES2 RASD2 RBFOX1 RBFOX3 RBP1 RBP4 RCAN1 RCAN2 RDH10 RELL1 REM1 RERE RET RETN RGS14 RGS16 RGS4 RGS9 RHBDD1 RHEBL1 RIMS1 RIMS2 RIN1 RIPK2 RIT2 RLBP1 RNASE1 RNASE2 RNF128 RNF150 ROPN1L RPE65 RPH3A RPL39L RPP25 RPRM RPRML RRM2 RSBN1 RTBDN RYR1 S100A11 S100A4 S100A8 S100A9 SAA1 SAA2 SAMD11 SARDH SATB2 SCG2 SCG5 SCGN SCN1B SCN2B SDC1 SDS SEC61G SECTM1 SEL1L3 SELENOM SELL SEMA3A SEMA3D SEMA3F SEMA7A SERPINA3 SERPINA5 SERPINB8 SERPINE1 SERPINF1 SERPING1 SERPINH1 SERPINI1 SERPINI2 SEZ6L2 SFRP2 SH2D5 SH3BP5 SHC3 SHISA8 SHROOM3 SIDT1 SKA3 SLAMF8 SLC12A7 SLC14A1 SLC15A2 SLC16A10 SLC16A3 SLC17A7 SLC17A8 SLC1A7 SLC24A2 SLC25A16 SLC2A3 SLC30A3 SLC31A2 SLC35F1 SLC35F3 SLC39A12 SLC41A2 SLC43A3 SLC45A4 SLC4A10 SLC67A1 SLC6A17 SLC6A7 SLC7A10 SLC8A1 SLFN13 SLN SLX1B SMIM43 SMYD2 SNAI1 SNAI2 SNAP25 SNCA SNCB SNORC SNX10 SNX31 SOCS3 SOD2 SOD3 SOHLH1 SORD SOX10 SOX18 SOX3 SPAG17 SPAG4 SPC24 SPC25 SPINK8 SPMIP6 SPOCD1 SPON1 SPON2 SPP1 SPRED2 SPRED3 SPRY1 SPRY4 SPTBN5 SRCIN1 SRD5A3 SRPX2 SSTR5 ST6GALNAC5 STAC STAC2 STAT4 STC1 STEAP1 STEAP1B STEAP3 STK17B STMN2 STON1 STOX1 STRA6 SULT1C4 SULT4A1 SUSD2 SV2B SVOP SYN1 SYN2 SYNGR3 SYNJ2 SYNPO SYP SYT1 SYT13 SYT4 SYT5 SYT6 SYT7 SYTL4 TAC3 TAGLN TAGLN2 TBC1D3C TBC1D3G TBC1D3H TBX1 TCEAL6 TDO2 TENM3 TES TESC TESPA1 TEX26 TFAP2E TFF3 TFPI2 TGFB2 TGFBI TGFBR3L TGM1 THBD THBS1 THY1 TIFA TIMP1 TJP2 TK1 TLCD4 TM4SF1 TMBIM1 TMEM100 TMEM130 TMEM144 TMEM151A TMEM158 TMEM176B TMEM235 TMEM278 TMEM71 TMT1B TNFAIP2 TNFAIP6 TNFRSF10C TNFRSF11B TNFRSF12A TNFRSF18 TNFRSF4 TNNT1 TNNT2 TPPP3 TPSAB1 TPSB2 TREM1 TRH TRIM67 TRIP4 TRPM8 TSHR TSTD1 TTC12 TTC9B TUBA1C TUBA4A TUBB2A TUBB6 TUNAR TYMP UBASH3B UBE2T ULBP2 UNC5CL USP49 VASN VAV3 VEGFA VGF VILL VIP VMP1 VNN2 VPS13D VSNL1 VWA1 WFDC2 WIF1 WIPF3 WSCD1 WSCD2 ZBTB20 ZCCHC12 ZFR2 ZKSCAN1 ZMAT1 ZMAT4 ZNF124 ZNF208 ZNF292 ZNF385D ZNF594 ZNF804A
Column: 12967_2022_3713_MOESM13_ESM.xlsx-CGGA693_DESeq2-id
Caption: < 0.05 and |log2(fold change)|> 1 (Additional file 12: Table S1 and Additional file **13**)  Additional file 13: Table S2. DEGs identified for m6A-related NAS model construction

Genes (32): ADA AHCY AHNAK AKR1C4 ATF6B BATF CALML3 CDK1 CDK2 CLIC1 CRLF2 CXCL12 CYP27A1 DBI DUSP29 FOSB GPD1 GPN3 HOMER1 IFNL2 IL12B IL1RN ITM2A LIG3 LTBR MRPL18 MRPL51 MS4A3 NFYB RAN SLC10A7 ZNF830
Column: 12967_2022_3713_MOESM18_ESM.xlsx-Chisq_NAS-gene
Caption: high NAS group than in the low NAS group without statistical significance (Additional file **18**)  Additional file 18: Table S7. Chi-square test of mutation rate of T-cell positive regulators in low/high NAS groups and cluter1/2

Genes (33): ADA AHCY AHNAK AKR1C4 ATF6B BATF CALML3 CDK1 CDK2 CLIC1 CRLF2 CXCL12 CYP27A1 DBI DCLRE1B DUSP29 FOSB GPD1 GPN3 HOMER1 IFNL2 IL12B IL1RN ITM2A LIG3 LTBR MRPL18 MRPL51 MS4A3 NFYB RAN SLC10A7 ZNF830
Column: 12967_2022_3713_MOESM18_ESM.xlsx-Chisq_Cluster-gene

Paper: PMC9617417 (part 4 of 4)
